Paper: PMC5371203
Gene lists read by software from the paper's tables and supplementary files (Rummagene). Names were converted to human gene symbols, whatever the organism studied; row order is not kept.

Column: 12885_2017_3226_MOESM1_ESM.xlsx-cimpH_ter90_hyper_csv-Unnamed_0
Genes (239): ST8SIA4 SOX17 TBX18 NKX2-2 INSM2 SIM2 FEZF2 NEUROD2 SOX21 NALF1 LHX9 MEF2C GATA4 IGFBP3 BRINP2 EDNRB NKX2-6 CTNNA2 ACTA1 NRN1 SDC2 FOXG1 EPHX3 PRDM14 ISM1 DBX1 PRMT8 RFX4 VCAN RAX ESRRG MSX1 EN2 MKX ONECUT1 OTX2 ISL2 BDNF PAX9 RGS20 STK33 CLDN11 ONECUT2 UNCX SOX1 OLIG2 MAGI2 TLX2 CNPY1 SNCA SHISA3 IRX3 SKOR1 BHLHE22 TBX1 WNT5A WNT6 UNC5C ARHGAP20 LHX5 LMX1A SIX6 NELL2 HOXD11 SPTBN4 ROBO3 WNT3A VAX1 IRX4 SIX3 GDNF LIN28A HS3ST3B1 FOXL2 NKX1-2 HOXA2 RASGRF1 HPSE2 CRMP1 HRK LMX1B CYP26C1 ZIC1 TCF21 FOXI2 RNF182 LOX FGF12 GATA5 DAB1 DLX1 KL LHX4 OTP SLC1A2 FGF3 NXPH1 FGF14 TFPI2 CHRM2 TBX15 RPRM ONECUT3 TWIST1 HAND1 RUNX3 CIDEA VENTX DLX5 NR5A2 TACR1 FREM2 TLX3 SLITRK5 DGKG PRDM8 EYA4 IRX6 EMX2 TFAP2B GRID1 ZNF331 SYNDIG1 LINGO3 LHX1 SLC35F1 PRICKLE1 SLC8A3 PCDH7 RSPO3 TAL1 WT1 NKX6-2 COL12A1 NR2E1 MPPED2 PCDH8 CALCA INS-IGF2 TMEM200B LHX2 COL25A1 NKX3-2 TLX1 SYNE1 SFRP2 PHF21B GUCY1A2 FOXF1 PRDM13 NEUROG1 GFRA1 GSC EMX1 RNF220 ADAMTS19 DCHS2 SLC10A4 EPHA5 EBF2 VSTM2A NKX2-3 ICAM5 LHX6 SHOX2 PAX3 ANKS1B FEV NRG1 TBXT GDF7 ALX4 ESR1 PAX6 ASCL1 PAX1 SIM1 DPP10 SHISA9 CALCR OLIG1 RORA NKX2-1 COMP PCDH10 PDGFRA SLC32A1 ISL1 GATA2 TBX20 GALR1 CDK5R2 VAX2 MFSD2B NKX2-5 GDF6 HAND2 DMRTA2 ANK1 SORCS3 NKX6-1 CELF4 PAX7 EDIL3 BARHL2 PAX5 CHST2 ISLR2 FLRT2 HOXC9 NRG2 CTNND2 ZNF529 HIC1 FOXF2 PAX2 HLA-DQB1 CCNA1 SALL1 EVX2 LHX8 EN1 EBF1 PRDM6 HELT NPR3 MSC HLX TBR1 ZIC4 SLC6A15 NDRG4 ADCYAP1 HMX2 BNC1 TBX5 NR3C1 TBX2 POU3F1
